Source: Rummagene, which extracts columns of genes from supplementary tables. Genes are given as human symbols even where the study used another organism, and not in the table's order.

Genes (10): UQCRB, COX7C, ATP5PO, MT-ATP8, ATP5PD, COX5B, ATP5PF, CYCS, UQCRC1, ATP5MG
Column: v1.xml-Table_3-Accession

Paper: PMC4180423
